Paper: PMC8250252 (part 6 of 9)
Gene lists read by software from the paper's tables and supplementary files (Rummagene). Names were converted to human gene symbols, whatever the organism studied; row order is not kept.

Column: PMIC-21-2000279-s005.xlsx-List_of_DAPs-Unnamed_33
Genes (98): ABCB8, ABCD3, ABHD12, AGPAT2, ALG11, ANXA11, ATP1A1, ATP2A2, ATP6AP1, ATP6AP2, BAG2, C1GALT1C1, CANX, CCPG1, CDKAL1, CHID1, CHRNA5, CKAP4, CNBP, COMMD4, DDOST, DGKE, DHCR7, DNAJB9, DNAJC16, DNAJC3, EPHB4, ERGIC3, ERLIN1, ERLIN2, FAF2, FAM3A, FOXK1, FUCA2, G6PC3, GALNT14, GET4, GLB1L2, GPAA1, HAPLN3, HERPUD1, HLA-A, HS6ST2, HSPA5, HSPA8, ITGB1, KIDINS220, KIN, LMAN2L, LONP1, LPCAT3, LSR, MAGT1, MAZ, MLEC, MMGT1, NETO2, NR2F2, OSTC, PGAP1, PLD3, POLR3B, PRKDC, RAB39A, RFT1, RNF170, RNF5, RPN1, RPN2, RPS27A, SCAMP4, SLC25A3, SLC39A14, SLC39A7, SMPD4, SPINT2, SSR4, STC2, STT3A, STT3B, SURF4, TAF6L, TECR, TIMM21, TM9SF2, TMEM109, TMEM33, TMEM43, TMX1, UBL4A, UQCRH, UQCRQ, VDAC2, VKORC1, VKORC1L1, VMA12, XPO1, ZNF581

Column: PMIC-21-2000279-s005.xlsx-Corrs-Fig2B-2033_elements_included_exclusively_in_Cell_Lines
Genes (1872): AAR2, AARS1, AARS2, ABHD13, ABHD15, ABHD3, ABITRAM, ABL1, ABRAXAS1, ABRAXAS2, ABT1, ACACA, ACAP3, ACOT11, ACSF3, ACSL5, ACTN3, ACTR3B, ACTR6, ADAD1, ADAM10, ADARB1, ADAT3, ADCK1, ADGRA3, ADGRB3, ADGRG1, ADGRG2, ADGRG6, ADNP, ADNP2, ADRM1, ADSS2, AEBP2, AFF1, AFF4, AFP, AGAP3, AGGF1, AGO2, AGXT, AHCTF1, AIG1, AJUBA, AK6, AKAP17A, AKAP5, AKR1C2, AKR7L, AKT1S1, AKT2, AKTIP, ALDH1A3, ALG10, ALG12, ALG6, ALKBH4, ALKBH6, ALKBH8, ALMS1, ALPK2, ALS2, AMBRA1, AMD1, AMMECR1, AMMECR1L, AMOT, ANAPC2, ANAPC5, ANGEL1, ANKRD11, ANKRD12, ANKRD13D, ANKRD17, ANKRD26, ANKRD40, ANKRD44, ANKRD52, ANKRD54, ANKRD65, ANKS3, ANTKMT, AP1AR, AP4E1, AP5Z1, APAF1, APBA3, APEX2, APLP2, APOBEC3G, ARAP2, ARHGAP11A, ARHGAP29, ARHGAP31, ARHGAP32, ARHGEF17, ARHGEF5, ARID1A, ARID3B, ARK2N, ARL6IP4, ARMC6, ARNT, ARPP19, ARRB2, ASB1, ASCC1, ASF1B, ASGR2, ASNSD1, ASPNAT, ASTN2, ASXL2, ATAD5, ATG101, ATL1, ATN1, ATP23, ATP2B2, ATP5F1B, ATP5F1D, ATP5F1E, ATP5MF, ATP5MG, ATP5MK, ATP5PF, ATP5PO, ATP8B2, ATPAF2, ATXN7L3, ATXN7L3B, AURKA, AURKB, AZI2, B3GLCT, B4GALNT1, B4GALT7, BAHD1, BAZ1B, BBS4, BBX, BCAT1, BCOR, BCORL1, BEND3, BEND7, BHLHE40, BICD2, BICRA, BIRC5, BLM, BMAL1, BMP1, BOD1, BORCS7, BPIFA2, BPIFA3, BPIFB1, BRAF, BRCA2, BRD1, BRD8, BRD9, BRDT, BRF2, BRMS1L, BTBD1, BTBD10, BTBD2, BUB1, BUB1B, BUD23, C10orf88, C12orf43, C12orf57, C12orf75, C15orf40, C15orf61, C17orf75, C1D, C1orf174, C1orf198, C1orf35, C1orf50, C1orf52, C2CD2L, C2orf69, C2orf72, C5, C5orf22, C8orf33, CA5A, CA8, CA9, CABIN1, CABLES1, CACNG6, CACTIN, CACUL1, CAMSAP3, CAPN10, CAPN15, CARD19, CARMIL2, CARNMT1, CASP2, CASP8, CASP8AP2, CASTOR2, CAVIN1, CBLL1, CBS, CBX2, CBX5, CBX8, CCAR1, CCDC110, CCDC117, CCDC137, CCDC138, CCDC34, CCDC39, CCDC81, CCDC85C, CCDC88C, CCDC9, CCK, CCN1, CCN2, CCNA2, CCNB1, CCNB2, CCND1, CCND3, CCNH, CCNL1, CCNQ, CCR6, CCSAP, CCSER2, CD40, CD70, CDC123, CDC16, CDC20, CDC25A, CDC26, CDC34, CDC42EP1, CDC42EP3, CDC42SE1, CDC45, CDC6, CDC73, CDCA2, CDCA3, CDCA5, CDCA7, CDCA7L, CDCA8, CDH17, CDH9, CDIN1, CDK10, CDK13, CDK5RAP2, CDKL5, CDKN2A, CDKN3, CDO1, CDR2L, CDV3, CEBPA, CEMIP2, CENPH, CENPI, CENPM, CENPO, CENPS, CENPU, CEP128, CEP135, CEP152, CEP290, CEP41, CEP44, CEP55, CEP72, CEP76, CEP85, CERCAM, CERS1, CERS5, CERS6, CETN2, CFAP20, CFAP298, CFAP36, CFAP410, CGAS, CHAF1B, CHAMP1, CHCHD10, CHD7, CHEK1, CHFR, CHKA, CHLSN, CHML, CHRDL1, CHURC1, CIAO2B, CIAO3, CINP, CIP2A, CIRSR, CIZ1, CKAP2, CKAP2L, CKS1B, CLCN6, CLDN1, CLDN12, CLDN18, CLDN6, CLDN7, CLIP2, CLSPN, CLSTN1, CLSTN3, CLTCL1, CMYA5, CNNM2, CNNM4, CNOT10, CNTNAP1, CNTROB, COL10A1, COL26A1, COL27A1, COL2A1, COMMD6, COMMD7, COP1, COPS4, COQ10A, COQ7, COQ8A, COX14, COX16, CPSF4, CPT1C, CRBN, CRIPT, CSTF2T, CTNNA2, CTNNBIP1, CTR9, CTSO, CTTNBP2, CUL7, CWC22, CWC25, CWF19L2, CXCL17, CXXC5, CYB561A3, CYP20A1, CYP26B1, CYP2J2, CYP3A5, CYTH1, CZIB, DACH1, DACT2, DAP, DARS1, DBP, DCAF10, DCAF12, DCAF15, DCAF5, DCBLD1, DCDC1, DCP1A, DCP1B, DCP2, DCPH1, DDI2, DDX11, DDX49, DELE1, DENND10, DENND11, DENND2C, DENND4B, DENND5A, DGAT1, DGCR8, DGKD, DGKE, DGKZ, DGLUCY, DGUOK, DHRSX, DHX35, DHX40, DHX8, DIPK1B, DKK3, DLAT, DLGAP5, DMAC1, DMAC2, DMWD, DMXL2, DNAAF10, DNAAF5, DNAH10, DNAJC14, DNAJC15, DNAJC16, DNAJC17, DNAJC21, DNAJC30, DNM3, DNMBP, DNMT1, DNMT3A, DNTTIP1, DOLPP1, DPAGT1, DPH1, DPH6, DPP9, DPY19L3, DPY19L4, DPYSL5, DTL, DTWD2, DTX2, DUS1L, DUS3L, DUSP6, DUSP7, DVL1, DVL2, DXO, DYRK1B, DZIP3, E4F1, EAPP, EBP, ECD, ECPAS, ECT2, EDEM1, EDEM2, EDRF1, EEF1AKMT2, EEF2KMT, EFHD1, EHMT1, EHMT2, EIF1AD, EIF2AK4, EIF4EBP1, EIPR1, ELF1, ELF2, ELK3, ELL2, ELP2, ELP5, EMC6, EML1, ENAH, ENOSF1, ENTR1, EP400, EPC2, EPHA2, EPN3, EPRS1, ERAP1, ERBB2, ERCC2, ERCC5, ERCC6, ERG28, ERI3, ERICH1, ERN1, ERO1A, ERO1B, ERP27, ESCO1, ESCO2, ESPL1, ESS2, ETFRF1, ETV5, EVA1A, EVC, EXO1, EXT2, EYA4, F10, FADS1, FADS2, FAM117B, FAM120C, FAM13A, FAM169A, FAM184A, FAM186B, FAM193B, FAM199X, FAM219A, FAM221A, FAM76A, FAM76B, FAM89A, FANCA, FANCD2, FAR1, FASTKD1, FBH1, FBRS, FBRSL1, FBXL12, FBXL18, FBXL3, FBXL4, FBXL6, FBXL8, FBXO11, FBXO2, FBXO28, FBXO30, FBXO31, FBXO4, FBXO6, FBXW5, FCF1, FCHSD1, FCRL6, FGFR3, FGL1, FIG4, FIGN, FIRRM, FKBP7, FLCN, FLVCR1, FLYWCH2, FNIP2, FOXA1, FOXC1, FOXJ3, FOXK2, FOXP4, FRMD4A, FRMD7, FSAF1, FST, FSTL1, FTO, FZD2, GABPA, GAREM1, GART, GAS2L3, GATA4, GATAD1, GATD3, GBA2, GCAT, GCN1, GCNT3, GDPD1, GDPD3, GEM, GEMIN6, GET3, GGCX, GGPS1, GINS4, GIT2, GJB4, GLB1L3, GLE1, GLI2, GLMP, GLT8D1, GLTP, GLYR1, GMEB2, GMIP, GMNN, GNL3L, GNPAT, GORAB, GPATCH3, GPBP1, GPC1, GPHRA, GPKOW, GPN1, GPN3, GPRASP2, GPSM1, GRAMD1A, GREB1L, GRK6, GSDME, GSE1, GSTA4, GSTM1, GTF2A2, GTF2H2, GTF2H3, GTF2H4, GTF2IRD1, GTF3C3, GTF3C5, GTF3C6, GTPBP2, GTSE1, GTSF1, GXYLT1, GYG2, GYS2, GZF1, H1-0, H1-1, H1-10, H1-2, H1-3, H1-4, H2AC14, H2AC19, H2AC20, H2AC21, H2AX, H2AZ2, H2BC1, H2BC12, H2BC14, H2BC15, H2BC21, H2BC26, H2BC5, H2BC9, H3-3A, H3-7, H3C15, HACD3, HACE1, HAUS4, HAUS5, HAVCR1, HDGFL3, HDHD5, HEATR6, HECA, HELB, HELLS, HELZ, HERC1, HEXIM1, HFE, HILPDA, HJURP, HLA-G, HLTF, HMCES, HMG20A, HMG20B, HMGA1, HMGA2, HMGCLL1, HMGCR, HMGCS1, HMGN3, HMGXB4, HNF1A, HNRNPA1L2, HOMER1, HOXC6, HPCAL4, HPDL, HPF1, HPS1, HROB, HSBP1, HTRA1, HTT, HUS1, HYCC1, HYDIN, HYPK, IARS1, ICA1, ID1, IDI2, IFIH1, IFT140, IFT57, IGBP1, IGF2BP3, IGFBP6, IGFL2, IGHMBP2, IGSF1, IGSF3, IK, IMP3, INCENP, ING2, ING5, INO80, INO80B, INO80E, INPP5F, INS, INSIG2, INSL4, INTS13, INTS14, INVS, IPO11, IPO5, IQGAP3, IRAK1, IRF3, IRF6, IRX2, ISCA1, ISG20L2, ITFG2, ITM2C, ITPKA, ITPR2, ITPRID2, ITPRIPL2, JADE2, JAG1, JAK3, JCAD, JPT1, JUN, KANSL1, KATNB1, KCTD17, KCTD2, KCTD5, KCTD7, KDM1B, KDM2B, KDM3A, KDM4A, KDM4C, KDM7A, KDM8, KIF11, KIF18A, KIF18B, KIF1A, KIF20A, KIF20B, KIF22, KIF2C, KIFC1, KIFC3, KIN, KITLG, KLB, KLF12, KLF16, KLHL2, KLHL7, KLRG2, KMT2A, KMT2E, KMT5B, KNL1, KNOP1, KNSTRN, KPNA2, KPRP, KRT81, KRTCAP2, KYAT1, KYAT3, L3MBTL2, L3MBTL3, LAMA3, LAMB4, LAMTOR5, LAPTM4A, LARP1B, LARS1, LAS1L, LATS1, LCOR, LCORL, LDAH, LDB1, LDHC, LDOC1, LENG1, LIG1, LIG3, LIN9, LIPC, LIPH, LIX1L, LMBR1, LMF1, LOX, LPCAT4, LPIN2, LRIF1, LRIG3, LRP6, LRRC20, LRRC8D, LRRCC1, LSM11, LSM14B, LTN1, LY6K, MACO1, MACROH2A2, MAEA, MAF1, MAGEB18, MAGED1, MAGI1, MAML1, MAP1LC3A, MAP2K5, MAP4K5, MAP7D2, MAPK12, MAPK6, MASTL, MATN3, MAU2, MAX, MBIP, MBL2, MBLAC1, MBOAT1, MBTPS2, MCM10, MCM3AP, MCM4, MCOLN3, MCRIP2, MCUR1, MDK, MED1, MED10, MED15, MED19, MED23, MED24, MED25, MED28, MED31, MED6, MED8, MEF2D, MEIS2, MELK, MEN1, MEPCE, METTL1, METTL17, MEX3C, MEX3D, MFSD1, MICAL3, MICALL2, MICB, MICOS10, MID1IP1, MIDEAS, MIER2, MIGA1, MIS18A, MIS18BP1, MISO1, MKLN1, MKRN2, MKRN3, MLH1, MLH3, MLLT10, MLX, MLXIP, MMAB, MMACHC, MMS22L, MMUT, MNT, MOB2, MOB3A, MORC4, MORF4L1, MORF4L2, MOSPD1, MPC1, MPG, MPLKIP, MPP2, MPV17L2, MREG, MRM1, MRM2, MRM3, MRNIP, MRPL34, MRPS21, MRTFA, MRTFB, MSH3, MSRB1, MT-CO1, MT-ND2, MT1X, MTCL1, MTERF4, MTF1, MTFR1, MTHFSD, MTLN, MTMR3, MTR, MTRES1, MTRF1L, MTRR, MTSS2, MUTYH, MVB12B, MYBPC2, MYCBP2, MYCN, MYDGF, MYH15, MYLK3, MYO1G, MYO9A, MYORG, MYPOP, MZT1, MZT2B, NAA11, NAA16, NAA20, NAB1, NAB2, NACA2, NADK2, NAF1, NAPRT, NARS1, NAT1, NAXE, NBDY, NBEA, NCAPD3, NCAPH2, NCOA1, NCOA3, NCOA4, NCR3LG1, NDE1, NDFIP2, NDUFA1, NEK6, NELFB, NEMP1, NET1, NEURL4, NFKBIB, NFYA, NFYC, NGDN, NGRN, NHSL3, NIBAN3, NIFK, NKAP, NKAPD1, NME4, NMRAL1, NMU, NOL8, NOM1, NOMO1, NOMO3, NOP53, NOPCHAP1, NPAT, NPHP3, NPRL2, NPRL3, NR6A1, NSD1, NSD2, NSD3, NSMCE1, NSRP1, NSUN6, NTS, NUCKS1, NUDT12, NUDT8, NUF2, NUFIP1, NUP42, NUP58, NUSAP1, NVL, NXNL1, OBI1, OCRL, ODF2, ODR4, OGG1, ONECUT1, OPN4, OR4K3, OR6C65, ORC4, ORC6, OTUD4, OTUD7B, OTULIN, OTULINL, P3H1, P3H2, P3H3, P3H4, PAIP1, PAK4, PAK6, PALD1, PALM2AKAP2, PALMD, PAN2, PANK4, PARD3, PARP2, PARS2, PASK, PATZ1, PAWR, PAX6, PAXIP1, PAXX, PBK, PBX1, PCBP3, PCBP4, PCDHB2, PCDHB3, PCDHGA4, PCDHGB5, PCED1B, PCF11, PCLAF, PCLO, PCYOX1L, PDCD2, PDCD2L, PDCD5, PDCD7, PDE6D, PDP2, PDPK1, PDPR, PDRG1, PDZD8, PEAK1, PEG10, PER1, PER2, PERP, PET100, PEX26, PEX5, PFKFB4, PGAP1, PHETA1, PHF12, PHF20L1, PHF21A, PHF23, PHIP, PHKA1, PHLDA2, PHLDB1, PHOX2B, PHYKPL, PIAS4, PIGO, PIGT, PIGU, PIK3C2B, PIK3CB, PIK3R3, PIMREG, PIP5K1A, PIP5K1C, PIWIL4, PJA2, PKMYT1, PLA2G12B, PLA2G4A, PLAAT3, PLCG1, PLCG2, PLCXD1, PLEKHA2, PLEKHA3, PLEKHA8, PLEKHG3, PLEKHM3, PLK1, PLPP2, PLPP6, PLS1, PLXNA3, PLXNB1, PMM1, PNCK, PNPLA2, PNPLA3, POC5, POLA1, POLA2, POLE, POLG, POLK, POLL, POLR1F, POLR1G, POLR2F, POLR2K, POLR2M, POLR3F, POLR3GL, POLR3H, POM121, POMGNT2, POMK, POMP, POMT1, POMT2, PPARD, PPDPF, PPIAL4A, PPIH, PPOX, PPP1R13B, PPP1R1B, PPP1R35, PPP1R3F, PPP1R8, PPP1R9B, PPP2R5B, PPP4C, PPP4R3A, PRC1, PRCC, PRDM15, PRELID1, PRIM1, PRIM2, PRKRIP1, PRMT7, PRPF18, PRR11, PRR14, PRR14L, PRR3, PRRC2C, PRSS21, PRSS23, PRSS3, PRTG, PRUNE1, PRXL2A, PRXL2C, PSMC3IP, PSME3IP1, PTAR1, PTCD1, PTCD2, PTDSS2, PTGR3, PTOV1, PTPRK, PTTG1, PUDP, PUM2, PWWP2A, PXMP2, PXN, PXYLP1, PYGO2, QKI, QRICH1, QSER1, R3HCC1, R3HDM1, R3HDM4, RAB11FIP5, RAB28, RAB29, RAB3C, RAB4A, RAB6C, RAB7B, RABL2B, RAC3, RAD1, RAD18, RAD51, RAD51AP1, RAD51D, RAD54L2, RADX, RAI1, RAI14, RARS1, RASA2, RASA4B, RASAL2, RASSF6, RB1CC1, RBFA, RBIS, RBM15B, RBM23, RBM5, RBM7, RBMX2, RBP2, RBSN, RCAN1, RCAN3, RCCD1, RCHY1, RECQL5, REEP6, RELN, REPIN1, REPS1, RESF1, REST, RETREG2, REXO1, REXO4, RFC2, RFWD3, RGP1, RGS12, RHBDD3, RIC1, RIC8A, RIC8B, RIDA, RIF1, RIN1, RING1, RIOK2, RIOX1, RIOX2, RIT1, RLIG1, RMDN2, RMDN3, RMI1, RMP64, RND3, RNF10, RNF138, RNF145, RNF169, RNF17, RNF181, RNF214, RNF220, RNF25, RNF40, RNF6, RNFT1, RNH1, RNPC3, RO60, RP9, RPA2, RPAP1, RPAP2, RPAP3, RPF1, RPGRIP1, RPL39, RPP21, RPP25L, RPRD1B, RPS6KA4, RPS6KB1, RPUSD3, RPUSD4, RRAGB, RRM2, RRP15, RRP9, RSRC2, RTEL1, RTF2, RUSC1, RYR3, S100A13, SACK1D, SAG, SALL2, SAMD1, SAMD4B, SAPCD2, SARAF, SART1, SASS6, SCAF8, SCAP, SDHAF2, SDHAF4, SDHD, SDR39U1, SEC61A2, SEC61G, SECISBP2, SELENOI, SELENOK, SELENOS, SELENOW, SEMA4G, SEMA6A, SENP1, SERINC5, SERP2, SERPINI1, SESTD1, SETD2, SETD5, SETDB1, SF3A2, SF3B2, SFSWAP, SFXN5, SGO1, SGO2, SGTB, SH2B3, SH2D3A, SH3BP5, SH3PXD2A, SH3RF1, SHANK3, SHARPIN, SHCBP1, SHH, SHKBP1, SHPRH, SHROOM3, SHTN1, SI, SIGMAR1, SIL1, SIMC1, SIN3A, SINHCAF, SIPA1L1, SIRT7, SIVA1, SIX5, SKA1, SKA2, SKA3, SKIL, SKP2, SLAIN2, SLBP, SLC12A2, SLC12A4, SLC12A8, SLC16A10, SLC17A6, SLC19A1, SLC19A3, SLC22A9, SLC24A2, SLC25A21, SLC25A36, SLC25A42, SLC29A2, SLC2A4, SLC2A6, SLC30A10, SLC35A3, SLC35B3, SLC35D2, SLC35E3, SLC35F6, SLC37A3, SLC38A1, SLC38A3, SLC38A7, SLC39A3, SLC41A2, SLC4A4, SLC51A, SLC5A1, SLC60A2, SLC67A1, SLC67A2, SLC6A9, SLC7A10, SLC7A11, SLC9A1, SLC9A2, SLC9A6, SLC9A7, SLCO1B3, SLCO4A1, SLFN13, SLU7, SLX4, SLX9, SMARCA4, SMARCC1, SMARCD3, SMC5, SMCO1, SMDT1, SMG7, SMG9, SMIM12, SMIM13, SMN1, SMNDC1, SMYD3, SMYD5, SNAPC1, SNAPC2, SNAPC4, SNRNP35, SNU13, SNX13, SNX14, SNX16, SNX19, SNX21, SNX25, SNX29, SNX8, SOWAHB, SOX12, SP3, SP4, SPAG5, SPART, SPC25, SPDL1, SPECC1, SPECC1L, SPEG, SPICE1, SPIDR, SPIN1, SPINDOC, SPNS1, SPOP, SPOUT1, SPRY4, SPSB2, SPTLC3, SQOR, SREBF1, SREBF2, SRGAP1, SRPRA, SRPX2, SRR, SRSF12, SSBP2, SSR2, SSTR2, SSU72, ST3GAL5, ST6GALNAC1, STAM2, STAP2, STARD3, STARD4, STARD7, STARD9, STAT4, STEEP1, STIM2, STK35, STOML3, STOX2, STRADA, STX6, SUCO, SUFU, SULT1C2, SULT1C4, SULT2A1, SUPT5H, SUPT6H, SUPT7L, SURF2, SUV39H2, SYCP1, SYF2, SYNE1, SYNJ1, SYNJ2, SYNJ2BP, SYNPO, SYNRG, SYT1, SYT10, SYT2, SZRD1, TAB2, TAB3, TADA1, TADA2B, TADA3, TAF2, TAF3, TAF5L, TAF6L, TAFA4, TAMM41, TANC1, TANC2, TANGO6, TARBP2, TARS3, TATDN2, TBC1D22A, TBC1D30, TBC1D5, TBC1D8B, TBC1D9, TBCC, TBL1X, TCEANC2, TCF12, TCF25, TCHP, TCN2, TDP2, TDRD3, TECPR1, TELO2, TENT2, TENT4B, TEX13B, TEX30, TFAP4, TFCP2L1, TFDP1, TFPT, TGFB1I1, TGS1, THADA, TIMELESS, TIMM17A, TINF2, TIPIN, TK1, TKFC, TLCD1, TLCD3A, TLE5, TLK1, TM2D1, TM4SF1, TM7SF3, TMC6, TMC7, TMCO6, TMEM102, TMEM120A, TMEM127, TMEM132A, TMEM135, TMEM138, TMEM147, TMEM161B, TMEM181, TMEM184C, TMEM201, TMEM230, TMEM254, TMEM256, TMEM260, TMEM263, TMEM38B, TMEM59, TMEM63B, TMEM82, TMEM87B, TMEM94, TMEM97, TMPPE, TMTC2, TMTC4, TNFAIP6, TNFRSF10A, TNFRSF10B, TNFRSF10D, TNFRSF1A, TNRC6A, TOB2, TOMM7, TOPBP1, TOR4A, TOX4, TP53, TPCN2, TPGS1, TPX2, TRAF2, TRAPPC14, TRAPPC2B, TRAPPC6A, TRAPPC9, TRDN, TRIB3, TRIM2, TRIM37, TRIM44, TRIO, TRIQK, TRIR, TRMO, TRMT1, TRMT13, TRMT1L, TRMT44, TRNT1, TRPS1, TRUB2, TSEN2, TSEN34, TSPAN3, TSPAN6, TSPYL1, TSR3, TSSC4, TTC14, TTC21B, TTC33, TTC39C, TTC5, TTF1, TTI2, TTPAL, TUBB4A, TUBGCP4, TUBGCP5, TULP3, TUSC3, TUT4, TVP23B, TXNDC15, TXNRD3, TYMS, TYW1B, TYW3, U2SURP, UBE2A, UBE2C, UBE2E1, UBE2E2, UBE2E3, UBE2Q1, UBE2S, UBE2T, UBE3C, UBN2, UBOX5, UBP1, UBQLN2, UBR1, UBR3, UBXN8, UFD1, UFSP2, UGCG, UGT8, UHRF1, UNC119, UNK, UPF3B, UQCC2, URB1, USB1, USP11, USP28, USP32, USP33, USP36, USP37, USP42, USP48, USP54, UVRAG, UXT, VANGL2, VAX2, VCF1, VGF, VGLL4, VIPAS39, VKORC1L1, VMP1, VPS13B, VPS26C, VPS29, VPS35L, VPS41, VPS50, VPS54, VPS72, VSIR, VTI1B, WAPL, WARS1, WASHC3, WASHC4, WASHC5, WBP4, WDR20, WDR4, WDR41, WDR53, WDR62, WDR7, WDR87, WDTC1, WEE1, WIF1, WIZ, WNK4, WRN, WRNIP1, XPO4, XRCC3, YAE1, YAF2, YBX3, YEATS2, YIPF1, YJU2, YPEL5, YY1AP1, ZBTB1, ZBTB11, ZBTB14, ZBTB2, ZBTB7A, ZC2HC1A, ZC3H12C, ZC3H14, ZC3H3, ZC3H8, ZDHHC3, ZDHHC6, ZFP1, ZFP41, ZFP82, ZFP91, ZFPM1, ZGPAT, ZKSCAN8, ZNF101, ZNF106, ZNF114, ZNF14, ZNF141, ZNF143, ZNF146, ZNF197, ZNF20, ZNF217, ZNF219, ZNF236, ZNF25, ZNF277, ZNF280B, ZNF280C, ZNF280D, ZNF3, ZNF319, ZNF362, ZNF395, ZNF420, ZNF431, ZNF438, ZNF462, ZNF467, ZNF48, ZNF518A, ZNF524, ZNF526, ZNF561, ZNF579, ZNF585A, ZNF587, ZNF609, ZNF611, ZNF624, ZNF638, ZNF639, ZNF644, ZNF649, ZNF655, ZNF66, ZNF668, ZNF670, ZNF672, ZNF675, ZNF696, ZNF700, ZNF703, ZNF706, ZNF710, ZNF740, ZNF746, ZNF770, ZNF776, ZNF780B, ZNF787, ZNF792, ZNF8, ZNF800, ZNF805, ZNF808, ZNF814, ZNF888, ZNF91, ZNHIT3, ZNHIT6, ZPR1, ZSCAN12, ZSCAN26, ZSCAN29, ZWINT, ZZEF1
